Paper: PMC10181941
Gene lists read by software from the paper's tables and supplementary files (Rummagene). Names were converted to human gene symbols, whatever the organism studied; row order is not kept.

Column: 41588_2023_1375_MOESM2_ESM.xlsx-Supp_Table8-Unnamed_5; 41588_2023_1375_MOESM2_ESM.xlsx-Supp_Table9-Unnamed_5
Caption: To investigate the immunopathogenesis and host genetics mechanism of SARS-CoV-2 infections in COVID-**1**  Supplementary Tables 1–9
Genes (5): TMEM65, DPP9, FOXP4, ABO, IFNAR2
